Paper: PMC3543426
Gene lists read by software from the paper's tables and supplementary files (Rummagene). Names were converted to human gene symbols, whatever the organism studied; row order is not kept.

Column: pone.0052481.pdf-1-Unnamed_0
Genes (10): AFP, CRABP2, CRIPTO, DES, FGFR1, FGFR2, NANOG, NODAL, POU5F1, SOX2
